Paper: PMC10352603 (part 1 of 2)
Gene lists read by software from the paper's tables and supplementary files (Rummagene). Names were converted to human gene symbols, whatever the organism studied; row order is not kept.

Column: CTM2-13-e1335-s004.xlsx-Gene_UP-GSE100824
Caption: Supporting information. Table S1 The DEGs were identified between groups of high and low expression of PD‐L1  Click here for additional data file
Genes (512): BNC1, XDH, SLC30A2, SH3BGRL2, MRAS, TNC, VCAN, FRMD3, PRR5, GRP, ARFGEF3, CDH15, EDA, PTPRS, FAM110B, SLC9B1, PLCXD2, ANKRD63, SACK1A, LACC1, MAP7D3, DAW1, MB21D2, POFUT1, ADGRF5, DMBT1, COBLL1, CAMSAP3, TMEM121B, PHGR1, SERPINB8, ZKSCAN7, KIF21A, CD274, VSTM1, EMCN, OLAH, SLC35F5, KCNQ3, GLIS1, FCMR, CLTRN, HSPB8, KCNS3, ADAM19, AKAP12, CTSC, KLHL31, NOCT, OAZ3, C1orf54, ANGPTL2, KCNQ5, DIO2, EPHA4, NCF1, NR5A2, SLIT3, LPAR1, RPRD1A, SLC4A4, FGGY, SCG5, SLC44A3, TTPA, PTGFR, HCN4, NANOS2, NLRP10, MDFI, IL38, OVOL2, CBLB, KRTAP3-1, PRKCH, SZT2, TAGLN, VCX2, GHRL, MPZL3, ZNF365, KRT83, DCLRE1C, FERMT1, AEBP1, MVB12B, SCT, ID3, CYP1A1, HOXD1, ADTRP, KLHL41, SMAD9, TOX, FA2H, SYPL2, ALPL, CYP2J2, DOCK2, DNAJB9, MTR, ABCB5, DMKN, SERPINI1, KCNAB3, AKAP4, HSPA1A, RENBP, SPANXA1, IGFBP3, HK2, KHDRBS3, SLCO2A1, DCLK1, RPL37, KRT7, CD8A, ASB2, MITF, SALL4, MYPN, MAGIX, MAP3K7CL, ADGRL2, OR9G4, SBSN, HDC, LIG4, CCDC3, CGNL1, BMPER, TNS1, WWOX, TMEM45A, XAGE2, SPOCD1, CLEC11A, LRRC2, NUDT7, FGD4, MAGEA9, CA13, ASGR2, C11orf71, TSPAN12, CCL27, VSTM2L, ADGRE2, ST6GALNAC5, FGF5, VAX1, PLCB4, ZNF521, KBTBD11, DNAJB2, FAM25A, CTSV, HEMGN, FSTL3, DIRAS1, SOFU1, IL6ST, NKD1, A1CF, F7, TMEM266, DDAH1, ANXA10, CD22, RASGRF1, RFPL4A, ALAS2, VAV1, FLI1, ST6GALNAC3, FRY, SLC14A1, CEBPE, TGFBI, FAM174B, ERN1, BEST1, FHL2, JAG2, HS1BP3, GLP2R, ATF5, NUDT14, SRMS, PHLDB2, TMEM182, ADGRG4, IGF2, SEPSECS, MUC2, TREM1, C8orf34, PLA2G4A, STYK1, NR4A3, TEX101, EFNB1, SAMD5, SIGLEC12, RGS16, KRTAP4-8, SYT1, PEX11G, BLZF1, TRIOBP, FBLN5, PTGS2, CATSPERZ, CCL3, USP42, KIRREL3, KRTAP4-9, CPA4, CPT1A, RASGRP1, CDK20, CELF2, GGACT, RGPD1, PDZD2, FBXO15, TMCO2, BBS5, LYPD1, RBPMS, ACE2, KCNJ18, CXCL3, SPANXB1, SPMIP6, PTPRB, INSYN2B, PHF20L1, CADM1, RERG, CMA1, GRIA3, PKDREJ, GARNL3, WNT7B, NECTIN1, FBP1, ANKRD1, ZNF519, TPPP, TMEM40, KCNA6, NFATC2, SYNE1, COL15A1, PDE4DIP, LAMA1, PGBD5, RETREG1, LSR, CRACDL, CHAC1, PLCZ1, CRNN, NCR3LG1, NOXO1, TRPM2, TGM2, ID2, RNF223, CHMP4C, OSM, HSPA5, MGAT4A, EFNA5, FIGNL2, ARMS2, IQCH, CD33, DYNC1I1, TNFAIP3, RND3, PJVK, MAST4, AQP9, ACSM6, PTPRR, RNF125, STK31, TCHH, INSC, MMP23B, IGFN1, SPOCK1, ANO2, MMP3, NPL, ZMAT1, NKX2-8, ANOS1, BRPF3, FTCDNL1, CABP4, PHEX, C6orf15, ADGRG2, FOXA1, ADPRH, NCF4, LSM3, STAT4, SLC16A1, S100G, EFR3B, CDH11, PLCB2, DIP2C, SGCA, SPDYE3, LY6K, HENMT1, SPINK1, PTCD2, NTRK3, PLPP4, GFOD1, DYNC2LI1, RXRG, SERPINB7, CCL2, GRIP1, CSF2RB, CNTNAP3, GCNT4, ATMIN, SMPD3, MAFB, HMGN5, RUBCN, FEZ2, ZFP28, PLCXD1, ACVR1C, INSL4, HMSD, ENTREP1, GAL, PGM5, SLC3A1, DQX1, MPP4, BANK1, NTN4, SUN3, EPB41L4A, COL12A1, CES1, CD24, HTR1D, TMEM59L, SLC26A7, CFAP299, ELAPOR2, AOPEP, RETN, CHADL, PPFIA2, ANKRD26, MATN3, CD28, FGF1, ARHGAP25, TARS3, MISP, STPG4, RGS18, H2AB3, RTP3, GKN1, DEFB103B, GAREM1, RPS6KA2, ST3GAL1, OR10G8, MMP1, RERGL, RNF152, PID1, DNER, COL4A6, ZCCHC7, HDAC9, PTGER2, PDZD4, EBLN1, OGDHL, AQP3, LRRC3, FRAS1, LRP1, SYT16, RPS20, TRIM36, MROH1, S1PR3, PSG8, ACP1, RLN1, PRSS12, LRRIQ4, SCN4B, MYH1, PGCKA1, EOMES, HS3ST3B1, KIF2B, AFP, NR3C2, LHX9, TMEM236, MFAP3L, SPANXN5, TERT, PCSK5, CROCC, MOB3B, SLC35D1, SLC16A2, TMEM217, SIRT5, LRRC8C, NRN1, ALOXE3, C11orf65, HSD17B2, TRPC4, TRAF4, ACTG2, LGALSL, GUCY1B1, BEST3, LARGE1, ARID3A, MAOA, GCG, CCDC144A, PPP1R14C, RSPH14, ISM1, GJB3, GPSM1, RPS6KA6, PROM2, AFG2B, PRODH, SLITRK4, CCNB3, WNT10A, KRT81, ARSD, UTS2B, PI3, SPAG16, DYNLRB2, ZNF165, FBXL7, MEGF10, TPR, MAEL, CCL3L3, GRPR, PPEF1, ARMH4, RASEF, DOK7, FBN2, MAGEA11, CXADR, INHBA, APBA1, SYBU, GREB1L, SOX30, SCD5, PLA2G2D, NIPAL3, ADAMTS6, FLG, B3GALT2, ARHGAP44, RGMB, ESM1, CYFIP2, SLC10A1, DNAAF11, XK, MS4A4A, MYO5B, PRM1, MGAM, GFRA1, SVEP1, AREG, GPR143, IL24, ATP2A1, SEMA7A, OR2F2, TRPM3, SDR42E1, CLYBL, SERPINA9

Column: CTM2-13-e1335-s004.xlsx-Gene_UP-GSE157284
Caption: Supporting information. Table S1 The DEGs were identified between groups of high and low expression of PD‐L1  Click here for additional data file
Genes (547): DDX60L, SIK1, EIF4G2, MPEG1, FAM107B, ARIH1, PSMD6, RBMS1, KPNB1, CCAR1, FCRL3, C6orf62, HNRNPA3, UBQLN1, CDK17, LSM8, PSMC2, APOL3, USP1, EFR3A, RORA, C16orf54, CCL5, RIGI, SMARCA4, EFCAB14, RCOR3, PPIB, RHD, STAG2, CLEC2D, CD58, IL2RA, GLG1, HCLS1, GLRX, SUPT6H, DCAF13, ANP32E, CXCL10, IRF1, PIK3C2A, SNX6, ERBIN, NLRC5, SMAD2, INHBC, EID1, CDC42SE2, APLP2, ATE1, ADAM9, TXNL1, IFI16, USP10, RDH10, TRAF1, HAUS6, ZNF814, POU2AF1, PTPRC, SLC20A1, JUN, USP48, HMGB1, LCOR, RNF144B, CELF2, SPPL2A, CNOT9, ELK3, G3BP1, EWSR1, RAB28, CETN3, RCAN3, PRKD3, FGD2, SMC3, YWHAB, ENTPD4, CD48, TERF1, TM9SF3, SLFN5, OSBPL8, PTPN2, PAPOLA, ZBTB33, UBE2N, ASAH1, CHMP5, SLAMF7, SKAP2, OAS2, GGNBP2, IL2RB, CIRBP, SMURF2, SCARB2, VPS45, TMEM107, MAN1A1, YY1, REX1BD, ZC3H12D, ZWILCH, TMBIM4, NDFIP1, VPS54, RPN2, MEX3C, IRF4, PAG1, CORO1C, MRPL40, DAP3, HLA-G, PARP15, CEPT1, SELL, BOLA2, UCHL1, METTL5, HSP90AB1, WDR11, SECISBP2, TLN1, LCP2, SDCBP, NIPBL, FCRL5, NUP88, ROPN1, PFKFB3, RALA, PRKCB, SAMHD1, PRNP, EPSTI1, CFLAR, ARAP2, PLEK, ANXA4, GFM1, ANKRD36, SLA, SRSF11, H2BC5, SAMD9L, GYG1, HP1BP3, GOLT1B, PGM2, CPSF6, NOLC1, SFPQ, PSME1, DERL1, PPP1R15B, DAPK1, BIRC3, RANBP1, MAP1LC3B, SRSF4, CCL8, PPP6C, PSMA4, TNFSF13B, TTC19, IKZF3, LCP1, FAM20A, DENND4C, UHMK1, RFC5, DPT, XAF1, C11orf58, RESF1, ZDHHC21, SERBP1, HERC5, DAD1, ARPC2, DTX3L, SELENOP, NBN, MX2, SSB, SAT1, KARS1, RNF114, SPTBN1, OSBPL9, SH3GLB1, FBN1, COG3, GBP2, LUC7L3, CD84, PPP6R3, CCT8, STK17B, TAPBP, NBPF8, CD47, TCF7L2, IFI44, ATP5PF, RABGAP1L, HLA-DOB, CTSC, OPTN, CXCR4, RNF213, PSME3, B2M, LAMP3, PBX1, SRD5A1, KAT6A, ALDH2, ANKRD44, CEP57, FKBP11, KLHL6, ISCA1, MS4A1, JAK3, XPOT, RNF19B, SYNE1, NADK, PPHLN1, SP100, ANP32B, TACSTD2, ATRX, HSDL2, IRF2BPL, GIMAP2, ATP5MK, PHIP, TNFSF10, ALOX5, AP3S1, NR3C1, IKZF1, TOMM5, PSMB4, TOP2B, CXCL11, SAMD9, ASAP1, PPIG, ATP6AP2, SRGN, JAK2, HLA-DMA, FYB1, TAGAP, TXNDC12, SOD1, SEL1L3, ATL2, ZNF22, UBR3, BCL2L11, PLPP5, GATAD2A, AHCTF1, HERC6, CASP1, UBE2G1, SKP1, PLEKHA2, IGSF6, HLA-DQB1, WAC, CFAP97, LINS1, AIM2, HLA-A, RAB7A, ARF6, KLF6, POLR2G, H2AZ1, EPC1, PRDX3, CLNS1A, GOLGA8A, HINT1, NTAN1, CYP1B1, ATP5F1C, BARD1, RHOQ, AP1G1, PLEKHA3, PGBD5, METTL14, TRIM33, NDUFB2, TNPO1, TM2D1, TMEM14C, RALBP1, NKG7, GZMA, RBM6, SHMT2, XRN1, SDAD1, NCOA3, CREB1, KLHDC7B, SFT2D2, INIP, C3, MED28, SNRPA1, UBE2B, CKS2, TFRC, RPL27, DPYSL2, APOC1, ZNF512B, ANXA7, AHNAK, FOSB, JCHAIN, ZFAND6, HLA-B, SNX5, ARPC5, DDX17, GNA13, CD63, CREG1, GIMAP7, ITM2B, NCOR2, PCNP, USP4, IDS, NIBAN1, PIAS1, SOCS3, HLA-F, EIF5B, MTSS2, IFT38, CSDE1, RMP64, ADD3, FHIP2A, BIRC2, C1QBP, PSMC6, CCR1, SARAF, THUMPD3, GLMP, KLHL5, TASOR2, USP34, CMPK2, YPEL5, NEK7, LYZ, IFIT3, L1CAM, WIPF1, SPART, PAX5, STAT1, PCGF5, BBX, ARHGAP9, IL32, HAPSTR1, BAZ1A, COG5, MIER1, HLA-DRA, GNPTAB, ADCY7, GBP1, SHFL, FDCSP, PEBP1, HNRNPL, SLC40A1, CD164, CEBPZ, SLC6A6, SETD2, MTMR12, GTPBP8, APOL6, MTHFSD, TAP2, GLCCI1, CALHM6, WTAP, C1S, ZBTB1, VAPA, ZNF518B, ETS1, HMGN3, SLAMF8, SLC16A7, MDFIC, CXCL9, SMCHD1, ZFC3H1, TEX10, HLA-DOA, YWHAZ, HMGB2, WARS1, GBP5, SLC2A3, SCPEP1, ZMYND11, ZC3H15, CD53, CUL4B, KDM2B, THUMPD1, ABI1, KPNA2, ANKRD12, STK4, FAM76A, NFKBIA, MAPK1, SERPINA1, MED31, RICTOR, CBX5, TMT1A, GDI2, TPM3, YME1L1, DOCK8, RAB27A, SRSF7, IFI44L, IDO1, KCTD12, GABRP, LY96, MSN, GIMAP1, BTN3A2, ROPN1B, GPX3, PPTC7, SEC23B, SUB1, SERPINB1, RGS10, SMC1A, TRAF3IP3, NUB1, SELENOH, PRDM2, RNF115, SEC11A, CORO1A, MCUR1, EZH1, SP110, PRDX6, FBXO11, FCER1G, ATXN1L, NEMF, DENND6A, DENR, CD44, ZNF791, RAB11A, DNAJA1, MBNL1, MRPL42, SP140, N4BP1, DCN, RUNX3, TAP1, LEF1, DYNLT1, STT3B, AFG3L2, HLA-C, RASGRP1, TRIM22, TM4SF1, EDEM3, DICER1, RASSF3, ACAP2, HMGN4, SOD2, IFIH1, MPHOSPH8, CCR5, PHF20L1, PTPN22, YTHDC1, EIF1AX, POLR2B, ERAP1, PLAC8, P2RX5, RAP1A, ESYT2, EBAG9, CYBB, NSMCE4A, ANXA1, IFITM1, OAZ1, IL2RG, OAS1, ALOX5AP, EIF2AK2, APOBEC3G, MALSU1, AURKA, RPS29, TMEM123, CDIPT, MYH10, MAP3K1, ARFGEF1, MT-CO1, SMARCA2, CIBAR1, MOB1A, RAPH1

Column: CTM2-13-e1335-s004.xlsx-Gene_UP-GSE107764
Caption: Supporting information. Table S1 The DEGs were identified between groups of high and low expression of PD‐L1  Click here for additional data file
Genes (999): FGD1, DHX29, MYH6, SCFD2, HOXC4, GPRC5A, PDIA3, UNC5D, PSMD13, PRKCG, ATOSA, TICRR, PTPN4, P4HTM, C9orf78, PTCH1, PRDM16, PPA2, ZNF512B, PEPD, MARK3, SLC25A51, ZNF507, ANKIB1, BHMT2, IFT88, TBX15, CACNA1C, SNRPN, TEX10, RAB21, THAP9, BAZ1A, ABL1, TAOK3, ZNF490, PLBD1, MFSD6, PTPRM, SIRT2, C12orf56, PORCN, GNL3L, PHC1, RASA3, EEIG2, EFCAB5, SYPL1, XRCC6, DLC1, NACC1, BPHL, CCDC138, PPL, MIMS1, FGF3, MAST4, ARMC3, DDX4, ANKRD11, XPO7, RNMT, NEURL1B, GARRE1, NOP14, C2orf76, FBXW11, RIMS3, ERCC6L2, UBA3, SSBP2, HS3ST3A1, PHACTR1, SMG6, CD38, COX7B2, ROBO2, FIP1L1, MLC1, BMPER, NAA50, TMPRSS12, FHL2, SUPT20H, CYP4F11, CXCL6, CCNL1, MICU2, LIMK2, STEAP1, WDFY1, GRAMD2A, MLLT6, ANO2, SORBS1, PTPRN2, COG6, LCP1, CNOT2, MECP2, ZBTB34, ETF1, KCNK3, CLN5, ARSB, SPRED1, TBC1D4, ZNF367, MCTP1, MYO7A, RFXAP, ATG5, TGFBRAP1, CHRNA7, TSGA10, ANKHD1, TRIM14, KATNAL2, SYNRG, TSPAN5, UACA, MIEF2, A2M, ZNF18, ACOXL, IPPK, CDKL1, EVC2, MAPKAP1, ADAMTS5, TBCD, RALGAPA1, AFF2, LUC7L2, NTN4, AGAP2, ZFP14, TXNDC5, GNPTAB, PPEF1, RELT, RPS6KA3, ZNF608, ELK1, UBR3, BLTP3B, WNK3, TOP2B, BCL2L11, CLOCK, SHC2, PLD3, PPP3CA, NR6A1, LMX1B, EFHC2, PRORP, IL1RAPL1, SELENOK, DGKH, MAMDC2, SPACA6, RBFOX2, MPRIP, GALNT12, PARP9, SETD1B, CCDC157, SLC9B2, SNX14, UBA6, BIN1, MIER1, RBMS3, MED14, TAPT1, DUSP22, ALDH3B1, RASGEF1A, CORO2A, TECR, TMEM135, AP2A2, PIGN, WDR20, RAP1B, VSTM2A, PCDHGA1, BAIAP2, SKIC3, NUP107, POLR1B, LRBA, ELMO1, SYT9, FBXL5, PTPDC1, HLCS, PSMG1, DCHS1, SCUBE1, POU3F2, IKZF3, CIB1, FUNDC2, FRS2, AP2A1, TCEA2, APBB1, FAM174A, MAD1L1, ZDHHC3, RABGGTA, OSBPL8, ADARB2, SCRIB, SIDT1, TMEM45A, KDM6A, ZNF420, PRPF39, SP100, ZC3H4, MYO1D, LYRM4, FSTL5, ABI2, CPSF6, HUWE1, UBE2D3, UTRN, NDUFS4, SPPL2A, SARS2, FASTKD4, TOLLIP, COG3, YAF2, NDEL1, ERI1, PANX1, ARHGAP6, HPS5, RYR1, BRD1, USP9X, RGS3, PRDM15, EXOSC7, RPTOR, GRPEL2, CFAP47, ZNF277, STYK1, MANBA, RMDN3, BAG2, COL26A1, CDC14B, CMSS1, EPN2, NPAS3, DNAJC11, SLC25A13, SRPK2, TESMIN, ADD1, DHX15, SEMA6D, EIF1AX, PSMD8, RBM14, CHSY3, MVB12B, TAF4, SELENOO, FES, GRAMD2B, ERP44, TMEM108, FRY, NTN1, CLTRN, CCDC93, SH3BGRL2, KCNC2, NFYC, DYNC2I1, BCOR, AOPEP, GNAL, FGD3, HOMER1, NAP1L1, LANCL2, RSBN1, LSR, RORA, CACNA1A, SFMBT2, PNPLA1, AGAP1, C11orf21, ASTN2, KMT5B, CORO1C, TP73, TBC1D7, MKX, CBFA2T3, DLEU7, TMEM131, DHRS12, KDM5D, MYOM2, CEBPG, SLC20A1, ZBTB20, ATXN1, USP45, CLIC2, MITF, SERINC5, RASGRP1, ARL5C, MCM2, PCDHA1, SHANK2, ZC3H3, MARF1, EIF4H, ADORA3, POLR1D, C2orf42, RHOT1, RASGEF1B, DHRS1, FRMD4A, GGNBP2, GBE1, CLEC2B, SPART, DNAJC1, SNX18, ARHGAP21, GABBR2, PPP1R13L, RAB7A, VANGL1, CLASP2, ATP8A2, IQGAP2, AATF, GABRG1, ANKS1A, ALDH3A2, PRELID3A, NTSR1, WIZ, DNAH1, SLC35A5, DUSP16, CCDC169, CHD8, ZNF782, ACTA2, PSMD11, AP3B1, SLC43A2, PTEN, TOP6BL, GPR137C, HOPX, HAUS3, IKZF1, ZAP70, XKR6, HRH2, RUBCNL, MTUS2, IPO11, PDK3, TMBIM4, PBX3, KIF17, LMTK2, CRADD, LATS2, AKAP11, RAB3C, PAX8, ATG12, LAMA2, CSNK1G3, ECE2, BCL11B, USP46, ROCK1, RSU1, DIP2C, FBXL13, RAD17, CCDC122, DZIP1, PAFAH1B1, CLASP1, RNF220, SBF1, MEF2C, TMED5, EPSTI1, GABPB1, INPP5A, CLBA1, TLR8, SATB1, NBEAL1, RFTN1, SGCB, NCBP1, NCOR1, ANKFY1, NCLN, RBM33, TPH2, CTNNA1, HAUS7, SLC12A6, GFOD1, AP4E1, PCNT, BAHD1, VRK2, TDRP, CHKA, TRIM59, ATN1, DMD, ALG5, FOXP1, DAB2IP, RREB1, ATAD2B, TRAF3, ZNF512, RYK, RAPGEF6, CNTN5, WWC3, PARP15, CASK, PTMA, MACROD1, NOA1, KCNQ1, MIEF1, TRRAP, SLC35F5, GRAMD1A, DIXDC1, RALGPS1, CCDC178, CPLX1, JADE3, ARL15, LHFPL2, DLGAP1, HSP90AB1, ANKS6, LSP1, CLEC2D, NXN, DENND6A, TMEM168, GATAD1, CLEC9A, RAB39B, COPZ2, TAFA2, NR4A3, CSPG4, FAM234B, LAMA5, ENC1, RAD50, MIPEP, OIP5, EXOC2, AFF3, BICD1, FAM120C, SIN3B, MTMR6, TNFSF11, PCDH17, ATPAF1, IL17D, ERICH1, KCNMB4, SHROOM4, FXYD7, CACNA2D4, GPC5, CFAP221, GAD2, HIVEP1, CLCN4, PXDC1, FAM151B, DAD1, ADH5, LRRFIP1, ZNF660, ADGRL1, MAEA, EPB41L5, ABR, SLC9A7, MAST1, CELF2, N4BP2L1, RPGR, ARL9, CPAMD8, ACACA, RELCH, DCBLD2, PAM, TMLHE, CSNK1D, NDFIP2, ZBTB46, OXSR1, MID1, CMTM7, FOXP4, WARS1, DHRS2, RNF31, SMAP2, C14orf93, NELL1, CFAP299, NOX5, MYO18A, GBA3, IWS1, TASOR, ANXA6, ZC3HAV1, ESYT2, FAS, UNC5A, HACD4, HMGA2, PI4K2B, LHFPL6, C20orf204, MTG1, INVS, GAPVD1, DIPK2B, PNPLA7, BBX, LARGE1, TRIO, RCBTB2, IQSEC2, OCA2, HDAC4, NPC1, BRME1, RNF6, PCDHB16, BARD1, BANK1, STEAP3, CLN6, INPP5K, COL5A1, MMP15, CDK14, NCK2, IFFO2, HIF1A, ARSK, CTSB, PSMB9, PARD3, CNKSR2, AKNA, MCPH1, AK7, TMOD3, SYTL5, MYH7, STX1B, RERG, HS1BP3, ZNF85, MMS22L, FAM135A, CYTH4, ISL1, ZC3H6, DST, TMCO4, MYO3A, CERT1, NMU, ROBO1, RALBP1, CCT6A, FANCB, ZNF438, CRTC3, RFX4, CINP, PIGY, UBR1, SLC25A24, SMTNL2, TSPAN9, SPRY4, BMI1, SH3RF3, CDC7, NAV2, CNNM4, ZNF267, WNK2, HACD3, SCML2, FRAS1, VIPR2, PDGFRA, RBM48, GPR63, TLCD4, CRACR2A, PIGW, FAM204A, SLC46A3, NCAPH, CMC1, CLCA4, SCML1, ENOX1, SELENOT, PTPN1, FBL, NLGN4X, DENND1A, BMP2K, KLF7, ADGRG2, CSMD1, GRID2, APBA2, PHF8, UPF1, TPO, LRP6, CHST8, PPAT, PRR4, FGF1, ARHGAP33, ATG2B, MYO9B, RUBCN, DNHD1, TCP11, OTC, STX8, DLGAP2, ERC1, DMRT1, TMEM87B, LRIG1, SLC39A9, VOPP1, EFCAB11, SPATA18, RIBC1, MAPKBP1, POLA1, AP1S2, PSMD6, POC5, COL6A2, CTBP1, DOCK2, GIT2, JMY, SHROOM2, AVEN, ELL2, RCHY1, BICDL1, USP48, NCS1, BMP6, CPD, MRPL23, MAP2K5, FNDC3A, RFX1, PPP6R3, ZNF529, DTWD2, MFSD8, UBE2F, ZSWIM7, SLC39A8, STPG2, NPAS2, NCBP2, CCDC82, RWDD3, OSBPL5, PDE4D, ARHGAP12, SCLY, RAI1, QSOX2, PPIL4, ZFX, SLC35A3, NEK5, TAPBP, CACNA1H, RBM10, CNOT12, CRHBP, VSTM2B, ARHGEF26, SLC9B1, LEMD2, CNTLN, TSPAN4, SATB2, RNF180, RRAGB, DPP8, SMAD6, SYNE2, GYG2, MACF1, FBLN7, BMPR2, KLRD1, LHX2, BORCS5, PLEKHA7, STIM1, VWA8, PSD3, SLC43A1, TAOK1, RAB9A, GSPT2, RBPJ, ZSWIM6, CDC42BPB, RXRB, RAB33B, NINJ2, MEGF11, ABCB1, HDAC8, GPR173, SPIN4, KIF5B, PCGF3, SMC1A, WAC, NBEA, LPAR5, GXYLT1, SESN3, BIK, GNG7, EPS8, NEURL3, DLG4, OR8U8, PAICS, ELAPOR2, BLVRB, DCLK1, CPT1A, SLC67A2, LTN1, AGAP3, HSD17B4, BIVM, PARP8, DGKD, BIN3, SKIDA1, CCDC38, LNX2, NEK6, SMAD3, FOXJ2, HNRNPA0, TCIRG1, DAAM2, GNPNAT1, MOCS2, WDR1, TPCN2, ZDHHC17, DNAJC25, GXYLT2, SVIL, KDM7A, MAP3K1, ZCCHC4, MSN, PPFIA1, ITGA6, WIPF2, TTBK2, FMN1, KIF13A, NOX4, KCNG2, KLF13, ZNF382, CHLSN, DLG2, MREG, ETV6, HS3ST1, CDK6, DUT, TRIP12, DCUN1D4, DPP10, GABRB1, SLC31A1, CADM2, CACTIN, ZNF430, CEP162, CARD10, SLC35E3, ZNF862, TSHZ3, SMAD9, SIK2, ORMDL3, LRP5, SARM1, TUT4, NUP98, SLC38A9, APP, EPHA7, EPS15L1, XK, NOTCH3, SYN3, SHC4, TBC1D2, PPP2R5C, ERBIN, CASD1, MORN1, ATL1, MSH3, CEP135, LPCAT3, SLF1, RPH3AL, ESPNL, HBP1, SEPSECS, OLR1, PTPN22, IQSEC3, BAZ2A, MUC5AC, FAABTP, RC3H2, CCND2, PRDM8, ELL, CFAP69, KLHL15, CENPE, ACAD11, NPTX2, LOXL2, UNC50, RAB28, PNKD, FAAH2, SCAI, RNF166, MBLAC2, AKAP8, EVA1C, YTHDC1, HERC2, DIMT1, CHIC2, GABRA2, MED1, KDM2A, KANK1, IGFBP5, GLI3, UXS1, FSTL4, NR1H4, CKM, FN1, ADGRG7, RNF149, TAFA5, FUCA2, ZNF333, SNRK, COL19A1, PKN1, TBK1, EED, STK4, NFATC1, NFKB1, CD58, PCBP2, ZNF286A, MGST1, CARMIL1, MYRF, STEAP2, ARHGEF10, FUT9, MTUS1, SIPA1L3, PHTF1, DHX58, UBL3, SMIM12, VCAN, NEMP2, IGF2, GEMIN8, CEP57, MSRB1, CACNG6, CMC4, F8, OPHN1, RGS12, KRIT1, WDFY2, FAM193A, ARHGEF3, LRP2, RNLS, FLT1, TBL1X, PAX9, KCNAB2, ZNF451, MOBP, TBC1D9, CFLAR, TTL, STAT1, ITGAX, PLAAT3, SLCO4A1, DEAF1, ABO, SETD1A, EGFL6, CLEC12B, EGFR, KLF3, REPS2, SLC44A1, SEMA4D, MYO15A, MDGA2, AKAP9, MSRB3, ZBTB25, GSDMA, ZC3H8, QTGAL, DR1, MRPS31, WDR33

Column: CTM2-13-e1335-s004.xlsx-GENE_DOWN-GSE100824
Caption: Supporting information. Table S1 The DEGs were identified between groups of high and low expression of PD‐L1  Click here for additional data file
Genes (480): CALHM3, ACACA, STOX1, SULT1C2, OR4D6, BFSP1, PIK3IP1, ALDOC, RBMS3, CD52, TRANK1, RUNDC3A, CORO2A, FGFBP1, VPS37D, PAK6, RARA, AKR1C3, ZCCHC18, KCNA3, GPA33, MIA, SULT1A2, LRRC39, ABCC3, S1PR5, AIM2, AFF3, AQP1, KLF9, JAKMIP3, POU3F2, SRRM3, PLIN4, FLYWCH1, MCM9, RNF213, IL2RB, ACSM3, FBXW10B, KIF6, BAIAP2L2, UNC5A, HSH2D, KRTAP4-1, FAM20C, PRSS8, PAGE2B, TRHR, ERP27, ELF3, C1orf162, CHRND, SOST, C1R, TMEM98, IGFBP2, TRPV1, CAGE1, AZU1, B3GNT4, FTCD, TMEM229B, CLEC3B, KANK3, AGAP2, CFH, SUSD3, STC2, CACNA1A, TGFBR3, S100A3, TNFRSF11B, ETV1, DRD5, MLLT6, POU2F2, CST1, ZCCHC24, MEOX1, OAS2, SCN5A, PYHIN1, TCF7, ARHGAP4, FITM1, CYS1, THPO, TOGARAM2, FGD3, KYNU, VNN2, PDE7B, MEGF9, DNAH2, IFT140, TNNC1, FAM3B, ZFP3, STEAP2, CABLES1, CCDC157, HHIP, PELI2, ELOVL6, SERPINC1, ITIH3, TEC, HLA-B, VEGFD, KIAA0408, RNF216, AMT, GTF2IRD2, BTN3A1, OSBPL5, PRG2, SETD6, A1BG, GBP5, CFHR3, QPRT, SHISAL2A, S100A7, SIX3, SLC1A3, C1QL1, NRCAM, MOK, RCSD1, SAA4, SHISA2, ROBO1, CELSR2, AVPR2, SLAMF8, RAB7B, IFI44L, CH25H, RASSF6, CA9, OLFML2A, IGLL1, BACH2, EDNRA, NT5E, RMI2, CHN2, CTLA4, LEPR, CPAMD8, COL9A3, AKAP5, OVGP1, BTN2A2, LIMD2, MZB1, NUPR1, SETBP1, TBC1D3G, ADAM22, APOBEC3H, ITLN1, KCNN4, MYBPHL, CLIP3, NAT16, ST8SIA4, GNG13, NMNAT3, PNRC1, SLC6A13, PLAAT1, TMTC1, LHPP, TOP2A, MS4A18, LSMEM2, BAHCC1, RBM44, CCDC13, CSF1R, ITGB4, MID1, SLC18B1, VASH2, PRR20B, CALB2, PLA2G2C, FRMD4B, ARHGAP9, BTN3A2, GPR17, BMP4, ESRRB, UBA7, ITGA10, SSR1, SMPX, AGRP, RTP4, SYT17, CCDC146, NPR1, FAM117A, GMFG, ARHGEF6, LYPD6B, FXYD3, GJC1, SMAD6, CLDN3, KLHDC9, FCHO1, GPM6A, MYO15B, AIF1L, TRIB2, TENT5C, PDGFRB, LCK, GFRA3, CYP2S1, CFAP74, SLC24A2, SLC26A4, CDK18, PIGZ, PCP4, MBP, NRG1, DNHD1, EFNA2, FMNL1, OR2T27, ARL6IP1, DCAF4L2, BTBD19, WNT5A, PLEKHH3, TFF3, GRHL3, MMP9, ZNF479, SATB1, MMP11, PRICKLE2, ABCG4, CFP, ADORA2A, ENGASE, SAMD9L, OPN3, ATRX, MKRN3, COL24A1, L1CAM, NF1, DENND1C, PAX9, GIMAP2, ADAM8, BSN, CSF3, ITGAX, CFAP44, FILIP1, GSAP, FRK, XAGE3, TMEM44, NAA60, PALM, PAPLN, LTB, TRIM4, KLK6, SPRY1, KRTAP5-5, NPAS3, SORBS2, COL6A1, AKR1B10, PPIL6, CCT6B, CEP68, MILR1, RNF212, ACSM1, SLAMF1, LY6G5C, EMB, PRRT4, SCARA3, DPYD, POU5F1, LFNG, PLEKHS1, FHIT, ERC2, FBXW10, P2RY1, SLC26A1, DBP, CCDC74B, EPS8L1, GGT6, RASA4, RGS9BP, LHFPL7, ACVRL1, AKR1C1, HVCN1, ARL17A, FZD8, IGF2BP1, RRM2, SLC6A6, RGS17, KCNG1, TAS1R3, EFCAB5, ALPK3, GPX2, TSPAN32, GSTM2, GSTM1, CSPG4, MSLN, WDR38, SERPINA1, OR1J1, UBE2L6, PDZD7, CCL5, OAS1, OPN4, MTUS1, ACOX2, MTCL3, ESPN, STH, MED23, TP53AIP1, PLEKHA4, KCNN3, ZBTB12, MYH11, TRIM7, SAA1, SOD3, GSTM3, ESRRG, EEIG2, TFDP3, KATNIP, STRN, LGALS12, TSPAN16, DHX58, OR1A2, PLAAT4, ADGRV1, HLA-C, PRRT2, TENT5A, SH2B2, HCN3, MSMP, GGT5, SEC14L3, PECAM1, GLI3, TMC8, SLC34A1, COX6B2, DDR1, MTHFD2L, SSTR2, FLT3LG, TRIM63, FBXL20, GATA4, ZNF575, EFNB3, EME2, CIROZ, DISC1, STAC, MEIS3, FHAD1, FAM81A, S100A4, CTSW, DEFB1, TMEM200C, HIPK4, IQCN, ENPP4, TNFRSF9, GBP2, ZBTB46, HYAL1, GPR68, IFITM1, ADAMTS9, SEMA3G, CAPS, CDH7, CAPN3, PON3, PML, CLEC2D, FAM133A, MMP24, LAMC3, SOBP, BTBD8, DDIT4, ABCC2, MMAB, PRKACB, XIRP2, SNN, WDR31, CAPZB, AKR1C4, LEFTY1, EPHB4, SAA2, CYP1B1, MYO1D, NRP1, NUMB, RIMKLB, KLRC4, LRIG2, ANKRD35, TAPBPL, SPMIP4, KIAA1217, VIPR1, DDO, PAEP, SPTLC3, ADAMTS4, EPSTI1, ASAP3, APOC4, ABCG5, NQO2, RNF112, CA11, SLITRK6, SIRPG, GYS2, PARVB, PKIA, SLC4A9, CST2, GPR162, ATP6V1B1, HHIPL1, GALNT5, GJB2, ZNF608, PDSS2, IL1R1, SCIN, APOL3, GRIK4, AKNAD1, ACTA1, CYTH4, TFAP2A, JUP, HLA-DMA, TERF1, CXorf49B, PKLR

Column: CTM2-13-e1335-s004.xlsx-GENE_DOWN-GSE157284
Caption: Supporting information. Table S1 The DEGs were identified between groups of high and low expression of PD‐L1  Click here for additional data file
Genes (74): MLPH, IRX2, PDGFRB, ATXN2L, PLEKHG5, SCNN1A, SLC6A2, SEZ6L2, SNRNP70, TTYH3, ABO, ALDOA, GRB7, COL4A5, ZFPM1, SEMA3F, ZNF205, SCUBE3, PRR13, TFAP2B, TSSK6, TNRC18, PWWP2B, SAMD4B, ADGRF1, MEX3A, EFHD1, MAST2, TMEM63A, ATP2A2, NACC1, PLXNB2, TMCC1, RASL10B, SF3A2, NAV2, MMP11, GIPC1, HOXC10, CIMAP1B, HSPG2, PRRC2A, SPRED3, MYL9, BBOF1, LMNA, SLC25A29, CRABP2, KREMEN1, COL7A1, FADS2, PTAFR, ZNF316, ERBB2, GGT7, ADAMTS10, FAM3A, MAPRE3, CDKN2C, ARHGAP33, DHCR24, CEACAM6, ELAVL3, ITGA8, SPATA24, DST, GNA11, TMC5, SAP30L, IGFBP5, FASN, UNC5B, TRIM8, SLC39A8

Column: CTM2-13-e1335-s004.xlsx-GENE_DOWN-GSE107764
Caption: Supporting information. Table S1 The DEGs were identified between groups of high and low expression of PD‐L1  Click here for additional data file
Genes (230): COL14A1, GALNT9, SPEF2, MCU, OR2L13, MEF2D, CAMTA1, CDH13, F11R, SUSD4, NOS1AP, RALYL, NTM, PLCB1, RGSL1, PBX1, CAPSL, HMCN1, S100A7, TMEM67, GABPB2, GATAD2B, PI4KA, CTNNA3, ZHX2, NIPAL2, ENPP2, EML6, CPQ, MYPN, C1orf21, MSI2, CNIH4, SMG5, PLPP4, NUP155, SLC29A3, FAM78B, PLA2G4A, MATN2, AXDND1, LAPTM4B, PAPPA2, SEC23B, DAP3, EXT1, SLAMF1, LRRC69, BARX2, DCAF8, NMNAT2, TNR, ATP1A4, VASH2, FMO5, FAM135B, RASAL2, TARS2, CDH23, STUM, LMX1A, SCAPER, ESRP1, RUNX1T1, TBX19, CAPN9, FGF12, RPRD2, MED15, DRC8, PHYHIPL, LAMC1, ANXA9, MICU1, RXRG, NUP210L, RCSD1, SLC26A7, MGST3, PALD1, SLC35F3, ASAP1, PLD5, LRRIQ3, NKAIN3, DCAF1, SLC30A8, SORCS1, STK3, VIRMA, GTF2IRD1, KCNQ3, GRIK3, PRUNE1, CSMD3, ZNF365, NEK1, WDFY4, CDH17, PRKG1, NCALD, SWT1, GALNT18, HERC4, KCNN3, TUFT1, IL5RA, CPNE3, PCDH15, DNAH14, MACROD2, B3GALNT2, DPY19L4, DDX3Y, KCNG3, TET1, FLAD1, NPRL3, TENM4, ARHGAP30, BICC1, SYBU, SLCO2A1, KIRREL1, DDX31, ASTN1, ARVCF, FRMPD2, NECAB1, KIF26B, VPS13B, SNTG1, OLFML2B, GALNT14, HK1, COL13A1, C1orf226, ADNP2, DEPTOR, CTNND2, ZFP42, SLIT3, CA10, CASQ1, YY1AP1, TAFA1, CPA6, TRHR, TOMM40L, NR1I3, SDC2, MTSS2, POP1, RGS7, RERE, DNM3, PALLD, MMP16, INTS8, SAMD12, ADCY8, LRCH3, PROX1, PCSK2, ANGPT1, JMJD1C, GRHL2, CNBD1, PI4KB, ASH1L, NPL, KATNIP, NFASC, TANGO2, RAD54B, TRIM67, SEZ6L, S100A13, SPAG1, KCNH1, CHRM3, OXR1, CACNA1E, TCEA1, HHAT, MTOR, WDR70, ERICH5, RGS22, MTDH, ADGRA1, XKR9, ANXA13, PIP5K1A, OTUD7B, RAPGEF5, RNF2, STOX1, FMN2, LRP12, MTSS1, CAPN8, ATCAY, RGS20, EGFLAM, PRLR, RBL2, A1CF, SOAT1, VPS26A, SNX31, RIDA, GON4L, RGL1, SEMA4A, NDRG1, UBAP2L, ST6GALNAC3, DPYS, MYOC, LAMC2, CHST3, FER1L6, GALNTL6, FSHR, RIMS2, DGKB, SLC20A2, NME7, CLSTN2
